Paper: PMC4046639
Gene lists read by software from the paper's tables and supplementary files (Rummagene). Names were converted to human gene symbols, whatever the organism studied; row order is not kept.

Column: v1.xml-Table_1-Gene
Genes (5): BANK1 IRAK1 PTPN22 STAT4 TREX1
